Paper: PMC8812656
Gene lists read by software from the paper's tables and supplementary files (Rummagene). Names were converted to human gene symbols, whatever the organism studied; row order is not kept.

Column: medi-101-e28807.nxml--Symbol
Caption: E-recurrent infection syndrome”. A detailed description of the related genes is shown below (Table **1**)  Major genetic mutations in the hyperimmunoglobulin E syndrome geneSTAT3CARD11PGM3DOCK8IL6STTYK2ZNF341
Genes (7): CARD11, IL6ST, PGM3, ZNF341, DOCK8, STAT3, TYK2
